Paper: PMC5538551
Source: Rummagene, which extracts columns of genes from supplementary tables. Genes are given as human symbols even where the study used another organism, and not in the table's order.

Column: supp_gr.218438.116_Supplemental_Table_S1.xls-A_increased-Gene_names
Caption: Supplemental Material
Genes (264): YTHDC1, RRBP1, RPL22, MRPL11, SNRPD1, PARP12, ZC3H4, ERI1, EIF4G2, DHX57, TBL2, RPS15A, TRIM25, DDX23, EIF3D, RPL22L1, MAK16, NOP56, CPEB3, RPL31, DDX60L, HNRNPUL2, NKAP, GNL3, PRP4K, SDAD1, DDX42, RPS9, RSL1D1, ZNF326, RBM28, QKI, FNDC3B, ANKRD17, XRN2, EMG1, MRPL30, RRP1B, WDR33, POP7, RPL5, MRPS11, ZBTB11, NUDT21, STARD10, NOA1, RRP12, MAP4, PARP14, SMG8, DIDO1, ZNF385A, RECQL4, SPEN, PEG10, NFX1, SNRPD3, RPL4, NOM1, PPIG, CKAP4, TOP3B, DHX38, CCDC59, SECISBP2, RBM15, RPL32, CHD4, MRPL9, ZNF106, RBMX, RPL13A, NOP2, RPS11, RAB11A, DDX31, TDRD3, FUS, TRIM26, NOP58, NOC3L, SLTM, MRPS5, DHX16, RBM14, NAT10, DNTTIP2, RPL14, SMARCA5, RBM19, RPL30, TEX10, PPAN, ALKBH5, SNRNP200, FLNA, MRTO4, RPL7A, ZC3H13, DDX18, SEPTIN9, SMG1, RBM4B, DHX36, LSG1, GNL2, RPRD2, IFIT5, RPL35A, AKAP1, GTF2I, MRM1, CDK13, FAM133B, RBM25, TSNAX, MEPCE, MRPS9, ZCRB1, MRPL15, NOP16, WDR46, RPS15, UTP18, RBM7, H1-2, PAWR, RPL15, RPL27A, DDX52, TAF15, PRORP, POLRMT, KRI1, HARS2, UPF2, DDX43, MCRIP2, SF3A2, DDX3X, HNRNPUL1, DDX27, S100A9, ETF1, DCAF13, DHX8, SUGP1, H1-5, METTL16, GTPBP4, OAS3, IK, IMP4, RPL7, PKM, UTP3, MRPL57, RPL7L1, CRNKL1, ISY1, ASCC3, EFTUD2, SLC3A2, PPIL4, SUPT5H, SMG6, RPL34, RPS25, NIFK, U2AF1, ZC3H7A, MRPL22, SUPT6H, RBM12B, RBMXL1, SNRPF, SFN, DDX50, MRPS7, MRPL40, MACROH2A1, UTP20, YWHAZ, SNRNP70, KRT79, FTSJ3, BCAS2, RCL1, CFL1, PRKDC, RRS1, SNRPE, RBM5, STRBP, CEBPZ, RPS18, RPL18A, RPF2, DDX56, DDX24, XRCC5, RPL28, RSL24D1, CNOT1, SART3, APOBEC3F, EWSR1, SPATS2L, GAR1, DHX29, LARP1B, RC3H2, HADHB, RAN, DDX54, PPP1R10, RPL3, RPL23A, RPS26, RPL9, METAP2, ILF3, FASN, PATL1, EIF3L, STRAP, GSTP1, RPS8, BMS1, ZNF346, POP1, URB1, XRN1, NOL9, UTP15, SF3B6, YLPM1, PUM3, POLR2B, PES1, RBM8A, LSM4, NOP14, RBM34, MRPS28, XRCC6, RPL26, LAS1L, NMD3, BZW2, TRA2A, FSAF1, KPNA2, FAM111B, TFB2M, C11orf68, PRPF38B, HSPA2, SRSF4, MRPL13, AKAP8L, DDX10, PTCD1, PRRC2C

Column: supp_gr.218438.116_Supplemental_Table_S1.xls-B_unchanged-Gene_names
Caption: Supplemental Material
Genes (413): ZNF142, RPL36, CASC3, RPL13, SCAF1, NUMA1, THRAP3, HNRNPH3, DDX51, HELZ, RPS6, ENO1, POLR3A, G3BP2, SRSF1, EIF4H, DDX6, PHF5A, KRT10, IGF2BP2, KRT85, KHSRP, SAFB, EEF1G, MRPS31, CTSD, EIF4G3, LRRC59, EIF4E, ZC3H7B, DHX9, ZNFX1, IFIT1, S100A8, USP10, MSI1, AHNAK, RBM38, KIF1C, PKP3, RPL12, ATP5F1A, KRT17, POLDIP3, SYNCRIP, KRT19, HNRNPU, DCD, PRDX1, DDX46, MTHFSD, SNRPD2, RPS16, MTREX, DDX1, SRFBP1, EIF2S1, KHDRBS1, HNRNPR, RPL6, HNRNPLL, BCLAF1, DDX60, SURF6, PA2G4, HNRNPD, KRT16, CALML5, RPS19, AQR, EIF4A2, ABT1, SNRPB, DDX17, SQSTM1, RBM22, RNMT, RRP1, ZFP36L1, HEATR6, MEX3D, MDH2, RPS2, AATF, CELF1, AGO1, RPS3, TNRC6A, FXR1, SBSN, NSUN5, CCDC9, ZNF638, PARP1, RPL11, ELAVL1, PURB, LSM14B, ADAR, EIF5B, EIF1, CDC5L, RPS5, SRSF7, SRSF11, KRT8, SPOUT1, NPM1, PCBP1, PABPC1, OASL, PLEC, TARDBP, SECISBP2L, RPS14, MEX3A, SNRPB2, GATA3, DAZAP1, BRIX1, RTCB, KRT9, KRT18, SRRM2, HNRNPDL, SND1, NKRF, ANKHD1, SF1, RBM27, SUGP2, KPLCE, EIF3G, HNRNPH2, RPS3A, PTBP1, CSTA, SF3B4, YTHDF2, RPS13, KRR1, ISG15, HNRNPH1, EIF5A, SF3B1, ANXA1, MRPL1, KRT5, SAMD4B, HRNR, YBX2, FABP5, RBFOX2, TSLIG3A, SON, RBM26, EIF4B, SLC25A6, RBM3, DDX49, MRPL20, RPSA, SARNP, YBX1, RPL10A, EDF1, HSPA5, KRT36, MBNL3, TMEM214, GEMIN5, MCAT, DRG1, H2AZ2, EXD2, SRRT, CMSS1, NGDN, CCAR1, YTHDC2, CASP14, H4C1, IFIT2, EIF4A1, DDX39B, EIF4A3, DSC1, ESRP2, SRSF2, ZFR, MATR3, RPL18, FASTKD2, NUFIP2, OTUD4, KRT84, ATXN2, UBAP2, SRSF5, HDLBP, TSPYL5, PTBP3, CSDE1, SNRPA, LUC7L3, FBL, RPS7, FUBP1, CAT, TSLIG3B, KRT1, DDX21, MOV10, SRSF3, RPUSD3, PPIA, CCDC124, H3C15, ILF2, SSBP1, PURA, KRT80, MYBBP1A, PRPF31, SCAF11, DDX47, CIRBP, DDX5, U2AF2, KRT6A, PRRC2B, MFAP1, PYM1, ABCF1, NACA, MPHOSPH10, UTP11, SRSF10, FYTTD1, RPS17, GRSF1, DDX28, FASTKD4, YTHDF1, NPM3, EBNA1BP2, TRNAU1AP, DHX30, RPS10, RBM12, ZFP36L2, CNBP, RACK1, RBM4, GIGYF2, MPG, CAPRIN1, PABPC4, FXR2, VSIG8, TFAM, PDCD11, TCOF1, RBMS1, SREK1, ATP5F1B, NCBP2, MBNL1, DDX39A, ZCCHC3, FIP1L1, TUBB4B, CHERP, EIF3A, AGO2, PTCD3, RBM6, TOP2A, MRPS35, ISG20, KRT34, SRSF9, IGF2BP1, HNRNPA2B1, MRPS30, HNRNPAB, EIF3H, HNRNPL, ESF1, EEF2, HNRNPM, SFPQ, RRP7A, CSTF2, EXOSC9, ACIN1, SRP14, EIF3C, LARP1, ANXA2, LUC7L, HSPB1, EIF2S2, FUBP3, STAU2, MRPL43, NCBP3, R3HDM1, SAFB2, CPSF6, CPSF7, RAVER1, PRPF8, IGF2BP3, RBM47, SF3A3, CHTOP, H2BC12L, RPL19, RPS23, UTP14A, FBLL1, FAM120A, TRMT10C, IQGAP1, SLIRP, RBM10, RPLP0, SRSF6, HNRNPF, HMGB1, AKAP8, YBX3, RC3H1, HSPA8, RBM39, CCAR2, RPS27A, DKC1, HELZ2, ZC3H11A, DHX15, HNRNPA0, RRP36, SHFL, RPL35, SSB, RPL8, YTHDF3, EIF2AK2, HSP90AB1, TUFM, PUM2, KRT86, TRIM56, SRRM1, KRT14, AZGP1, NXF1, SAP18, UPF1, XPO5, NONO, EIF1AX, TRUB2, LSM14A, LARP4, CDSN, KPRP, JUP, NUCLEOLIN, ALYREF, DEK, PNN, U2SURP, LUC7L2, MTPAP, UNK, MRPS23, LRRC47, HNRNPA3, ELAVL2, RPS20, RTRAF, MEX3C, LRRC15, TIA1, FAM120C, LYAR, FARSA, PKP1, NOP53, TRA2B, PUF60, CPEB4, PABPN1, EIF3E, PSPC1, SF3B2, RRP8, ATXN2L, RPS4X, CSTF1, RBM45, KRT33B, APOD, G3BP1, PDAP1, NSA2, SRBD1, CPSF4, KTN1, UFL1
